Paper: PMC5906561
Source: Rummagene, which extracts columns of genes from supplementary tables. Genes are given as human symbols even where the study used another organism, and not in the table's order.

Column: 41598_2018_Article_24421.nxml--Markers
Caption: of cell surface markers indicative of mesenchymal stem cells (MSC) such as CD44, CD73, CD27**1**  Comparative analysis of various markers expressed by nDPSC and adult DPSCCD34CD45CD271CD71HLA-DRCD146INF-betaCXCR4CD29CD105CD222CD166CD44CD90CD10CD13CD73
Genes (14): ALCAM, ANPEP, CD34, CD44, CXCR4, IGF2R, ITGB1, MCAM, MME, NGFR, NT5E, PTPRC, TFRC, THY1
